Paper: PMC3517729
Gene lists read by software from the paper's tables and supplementary files (Rummagene). Names were converted to human gene symbols, whatever the organism studied; row order is not kept.

Column: v1.xml-Table_1-Gene_name
Genes (20): CDKN1B CDH2 NOTCH1 FN1 CDH1 ZEB1 HES1 BMP4 KRT18 LFNG SNAI2 EYA1 POU5F1 DLX5 SOX2 GAPDH NANOG JAG1 VIM SIX1
